Paper: PMC5541090
Gene lists read by software from the paper's tables and supplementary files (Rummagene). Names were converted to human gene symbols, whatever the organism studied; row order is not kept.

Column: 41598_2017_6522_MOESM4_ESM.xlsx-recessive-High-Coverage_Whole-Exome_Sequencing_Identifies_Candidate_Genes_for_Suicide_in_Victims_with_Major_Depressive_Disorder
Caption: Among the 79 identified genes, 60 genes were on autosomal chromosome (Table **S3**)  Supplementary Table 3
Genes (53): FFAR4 ARHGEF17 ADAMDEC1 NID2 COL12A1 RERE C6 ZCCHC2 TSC2 AADACL2 KRT77 PTGIS PARD3B NSD1 CPEB2 PRR27 ERCC5 MAN1B1 CEP72 ASB10 MIA3 OTOG EVPL CTTNBP2 CELSR3 CFAP57 HR ANKRD2 ZNF510 TECTA MCCD1 PCDHA2 KCNB1 EPHA1 TPGS2 SYTL3 TG SORBS1 DNAH5 FSD1L LRRC74A JCAD CCDC93 COL6A6 NAV2 WDR97 MDN1 PRTG PCDHB7 CREB1 SRRM4 ACOT11 ABRAXAS1

Column: 41598_2017_6522_MOESM3_ESM.xlsx-dominant-High-Coverage_Whole-Exome_Sequencing_Identifies_Candidate_Genes_for_Suicide_in_Victims_with_Major_Depressive_Disorder; 41598_2017_6522_MOESM5_ESM.xlsx-Datasets-Unnamed_2
Caption: and OMIM. See the detailed list containing information about the individual variants in Table **S2**  Supplementary Table 2
Genes (40): GMEB2 VIRMA DEDD2 RPH3A PIK3R4 MYBPC1 C1QTNF7 TTC28 DCC STC2 ZFC3H1 PHF20 VAC14 SCLY KLF7 MTCL2 NINJ1 REST OTOG TTC34 SHISA6 SMARCC1 MCAM PRSS56 DGKA MIXL1 TATDN2 LAMA3 DOT1L TNS1 TXLNA PER2 SBF1 BIK SPHKAP ZBTB49 KIAA1549 YES1 APLP2 MNX1

Column: 41598_2017_6522_MOESM2_ESM.xlsx-region_dependent-High-Coverage_Whole-Exome_Sequencing_Identifies_Candidate_Genes_for_Suicide_in_Victims_with_Major_Depressive_Disorder; 41598_2017_6522_MOESM5_ESM.xlsx-Datasets-High-Coverage_Whole-Exome_Sequencing_Identifies_Candidate_Genes_for_Suicide_in_Victims_with_Major_Depressive_Disorder
Caption: of cell cycle34. For the detailed list of the 64 individual variants, see Table **S1**  Supplementary Table 1
Genes (20): CDC34 NHS EBF4 SPINK13 ING5 RPE PRDM16 DENND11 GNAL NTRK2 ZEB2 HIPK2 SMAD3 SPAG17 COL6A6 MARCHF1 BACE1 NREP RAB36 GXYLT1

Column: 41598_2017_6522_MOESM5_ESM.xlsx-Datasets-Unnamed_1
Caption: database59. We conducted separate searches for each of the four sets of genes (Table **S4**)  Supplementary Table 4
Genes (59): PSKH1 ZNF718 PMM2 TMEM132C SKOR2 UBE2E3 CDK14 S100A13 MPDZ BRMS1L TRIM15 SPATA31C2 PCSK5 ABI1 BOD1L1 EPS15 ADRA1A SORL1 ARRDC2 PMCH OTOGL PRKAG2 MRPL45 CES4A RBM12B PCYOX1L ST14 D2HGDH CENPC RGL4 WDR12 DLG2 TP53RK KRTAP2-4 CFAP70 STRA8 HAPLN1 TNFRSF11B TMPRSS11F CEP85L RBMXL2 NUDCD3 RAB3GAP2 TMA16 CWC27 SURF4 MRAP2 NME1 H2AZ1 TGIF2LY CAND2 C1orf226 ZNF646 CKB MIXL1 CACNA1C RABGGTA CACNA2D4 PEMT

Column: 41598_2017_6522_MOESM5_ESM.xlsx-Datasets-Unnamed_3
Caption: database59. We conducted separate searches for each of the four sets of genes (Table **S4**)  Supplementary Table 4
Genes (71): MAP3K15 PCDHB7 SRRM4 ZCCHC2 MDN1 CREB1 NR0B1 TSC2 ANKRD2 TAB3 TG BCLAF3 RBM10 TFE3 ADAMDEC1 RP2 DNAH5 SYTL3 KCNB1 OTOG TIMP1 ARHGEF17 COL12A1 CFAP57 SORBS1 ALG13 PTGIS ABRAXAS1 OPHN1 CEP72 TECTA ATP11C MCCD1 EVPL TSPAN6 CTTNBP2 NSD1 HR ERCC5 WDR97 PARD3B ZNF510 C6 NID2 CPEB2 ASB10 MAN1B1 AADACL2 PRTG PCDHA2 LRRC74A STARD8 AFF2 ZSCAN1 ACOT11 CELSR3 JCAD FSD1L PBDC1 RERE DMD NAV2 PRR27 MIA3 COL6A6 TPGS2 KRT77 MAMLD1 CCDC93 FFAR4 EPHA1
